Paper: PMC5517520 (part 60 of 64)
Source: Rummagene, which extracts columns of genes from supplementary tables. Genes are given as human symbols even where the study used another organism, and not in the table's order.

Column: 41598_2017_5960_MOESM3_ESM.xlsx-Supplementary_Table_3-Unnamed_260
Caption: kinase substrates from PhosphoSitePlus6, we generated high, medium and low stringency consensus motifs for **3**  Supplementary Table 3
Genes (31): NKAPD1, TTC3, PGLYRP4, NODAL, PBRM1, CTCF, MAN2B2, MORN1, TDRD7, ERMARD, PERM1, GABRB2, SASH1, TMEM132D, KIF3C, PDE3A, TTLL5, SKIC3, TRAM1L1, SMARCD3, DACH2, CHD3, FANCL, GABRB3, TSSK6, FXR2, RPL37A, RASAL3, ARAP2, SRRM4, PHF2

Column: 41598_2017_5960_MOESM3_ESM.xlsx-Supplementary_Table_3-Unnamed_261
Caption: kinase substrates from PhosphoSitePlus6, we generated high, medium and low stringency consensus motifs for **3**  Supplementary Table 3
Genes (248): ATF7, SPRY4, PLEKHN1, SOWAHB, PRRC2B, FAM90A9, GTF2E2, HMX2, ARHGAP32, L3MBTL3, SRSF3, MYCN, SETX, RPS6KA6, XKRX, MCPH1, IER2, SRSF6, CADPS, TMEM183A, COL17A1, ACAP1, DGKZ, PLCB3, RPRD2, IGFBP7, FAM90A10, ZNF729, MYH10, DNAJB5, CLK2, PDZD2, GMPR, SPATA2, SLC22A12, NOCT, MAP1A, KNTC1, CEP164, ZC3H13, CDK12, RPS6KA1, CEP350, ZNF507, PAK6, SRRM1, COL6A2, PKN1, SEMA6C, ANO2, TMC2, SPDYA, SH3PXD2A, PPARG, PHC1, SEMA6A, ZNF275, BEND7, B3GAT3, SORBS1, GREB1L, TOPORS, PRP4K, AMBRA1, HOXA11, KCNK7, GALR1, ZFP91, CDC6, CACNG8, IGF2BP1, MAPKBP1, PHF14, FBXO16, A2ML1, TNRC18, DMXL1, CNKSR2, TTBK1, DUSP9, CRTC2, SREK1, GMPR2, ARHGAP9, SLC35A4, TCEAL1, WNK3, IFNL4, TBC1D16, FAM90A26, PRR30, RNPS1, DNMT3B, STIL, U2SURP, FAM13B, SH2B1, BUB1B, PHLDB1, CLASRP, INTS3, PRPF38A, KLHDC7B, FHIP1B, DEPDC5, THRAP3, UNC79, SMG7, ERMARD, PANK2, INPP5J, ZNF689, NKAP, NIPA1, PHLDA2, ZRSR2, ZNF514, PARD3B, REEP4, LRPPRC, ARHGEF7, IRS1, PSD2, MAP3K11, SRRM2, DIDO1, SLC25A40, NHS, RALBP1, YAE1, FAM90A7, RIT2, HOXD4, RPS6KA3, SCN10A, GABRB2, C7, IDE, PPP1R9A, ZC3H3, PRKD2, ANKS1A, RNF213, STAG3, HAUS6, FAM186A, USP31, LRRK2, SLC35D2, RPUSD1, C2CD4C, KIF3B, ARHGEF17, FARP1, BRD2, S1PR5, FAM90A14, BRWD3, MICALL2, HP1BP3, ARHGEF40, ODF4, SPP2, NUDT14, IL9R, RSRC1, NADK, ARHGAP6, ZNRF1, SPATA31G1, PLCH1, BCLAF1, NRDE2, FAM90A8, MYH11, BCL3, CHD8, SPTY2D1, MGAT1, PDE3A, GABRB1, FAM90A1, CCDC17, PEAK1, TWIST1, GABRB3, INTS2, GPR158, RPS6KA2, BIN2, FAM90A23, JARID2, MAPT, FANCE, LRWD1, EOMES, BLTP3A, PPARA, FGD5, RFTN2, KANK4, HIVEP3, UNG, TNNI3, NPAS3, CAVIN2, SGSM2, PRPF38B, CIC, ESCO2, ZNF609, CFAP54, ZSWIM9, TTN, ADAM10, APBB2, SRSF7, RNF6, RLIM, CTRL, MRGPRD, ZFP92, NUSAP1, GPR18, TRPV6, FRMD4A, SON, CADPS2, NR2E3, SRSF2, PTH1R, RREB1, PIK3C2B, EPS15, MAST3, CACNA1E, BRF2, MEPCE, RPL10A, ARHGAP35, TRPM8, TTLL5, SPON1, LIMA1, KMT2D, DACT3, KCNJ16, SRSF11

Column: 41598_2017_5960_MOESM3_ESM.xlsx-Supplementary_Table_3-Unnamed_262
Caption: kinase substrates from PhosphoSitePlus6, we generated high, medium and low stringency consensus motifs for **3**  Supplementary Table 3
Genes (151): CCHCR1, AMER1, KCNH2, OSBPL10, CXCR2, KCNN2, AGAP4, MLLT10, CYTIP, GON4L, SLC4A7, LEMD2, NKTR, XPC, PRSS23, SNCAIP, DSC3, ZDBF2, HNRNPCL4, ZNF703, SLC51A, HERC5, SRSF2, ACIN1, AHDC1, GASK1B, CAND1, C2CD4A, TMPRSS13, PHRF1, NUP133, RBM15B, ROBO1, TENT4A, ABCB1, RABL3, DLG5, OSBPL11, RBBP6, SON, ITPKB, ZRANB2, HNRNPCL1, RAI2, CD300LD, DYSF, SRRM1, MDFI, CCSER1, CXorf65, INCENP, PKN2, DVL1, KIAA1549L, NKAPD1, DAPK1, NCOA6, SYDE2, DNAJB5, WNK4, MAP9, SLC35F1, NBPF1, NOLC1, LMNB1, NCOA1, UBA1, SRSF8, PCNX3, MPHOSPH10, RAD9B, SCAF1, JMJD1C, SNIP1, PRSS35, THYN1, MTMR3, STAG2, THRAP3, RSRC1, CFAP97, TRAM1L1, NEIL2, HNRNPCL3, SRGAP3, ARHGAP20, BHLHE22, CAVIN3, SLF2, AGAP5, RIPK4, CRYBG3, CRISPLD2, GREB1L, PHF6, APOBR, DOCK2, HGF, DNAH9, ZMYM6, SRSF11, SENP7, FAM13A, CLASRP, DIAPH2, HNRNPCL2, NYAP2, GAS2L1, BCLAF1, TWSG1, SLC5A3, RBM45, CCNT1, DCLK2, CHERP, ASTN1, GYS1, SRSF6, ELP1, USP32, PATJ, ATP8B4, CTU1, TNRC6A, MTRES1, SRSF5, PPRC1, CKAP2, FANCI, WTIP, GRIK5, PROM1, CHD4, FAM13B, AHCTF1, CCNL2, PTPRT, CEBPZ, RNPS1, HERC1, POLK, SRRM2, CCNT2, SRRM4, DOCK3, ZRSR2, SAMD14, MAP3K11, TGIF1, HIRIP3, CBARP

Column: 41598_2017_5960_MOESM3_ESM.xlsx-Supplementary_Table_3-Unnamed_263
Caption: kinase substrates from PhosphoSitePlus6, we generated high, medium and low stringency consensus motifs for **3**  Supplementary Table 3
Genes (87): NPHS2, SCAF1, BRPF3, TFE3, H1-1, SPIDR, LLGL1, PNN, APC, CEP350, NAA35, SH3PXD2A, NOP56, CASKIN2, KIAA1549L, RP1, POLA1, FER1L6, DGKZ, OGA, TBX22, FCRL3, MACF1, NPAT, FBXO5, RSRC2, NFRKB, LUC7L, PIK3CD, KIF9, FAM194C, ROBO2, HTR2B, GPR156, TRIM62, DACH2, ASH1L, WASHC2C, MAP3K11, PDE3A, MIS18BP1, TCF20, TCEAL9, POLR1G, DENND10, DIAPH3, PDE3B, CNKSR3, MBD1, CHD3, LLGL2, SETBP1, USP14, MYL12A, TRRAP, MYO6, KRT1, GIPR, MICAL2, LONP1, CASP8AP2, MORF4L1, CDKL1, R3HDM1, NBPF1, TRABD2A, SREK1, CNPY3, TTF1, ZRANB2, DDX21, GPATCH4, KDM3B, GRB14, EVI2A, ARSJ, SLC2A4, OPRPN, MYH10, RALB, IRF2, IKBIP, STAT6, KIF3C, RP1L1, MYH9, MICAL3

Column: 41598_2017_5960_MOESM3_ESM.xlsx-Supplementary_Table_3-Unnamed_265
Caption: kinase substrates from PhosphoSitePlus6, we generated high, medium and low stringency consensus motifs for **3**  Supplementary Table 3
Genes (167): LIAT1, ARSA, HSPA5, CELSR2, DNAJC14, PHF11, PPP2R3C, GRIA1, ODAD4, MC5R, PPP1R13L, MSN, MAP2, MICALL1, KMT2D, OSBPL8, USP29, TTI2, FMNL3, EXPH5, DMTN, DENND4C, MAST1, ALPK2, BRF1, SRPRB, SERBP1, SRSF8, BTBD3, C18orf54, TAF5, CLP1, DEF6, GPHN, KIF13A, PAPOLG, RNF135, MPG, PLEKHN1, ARHGAP22, SHANK1, ARHGEF33, BRD10, CRACD, BPGM, SOST, RALGAPB, ZNF274, ANK2, SCAF1, TEP1, NBPF1, HUWE1, WDFY3, CRTC1, PAPOLA, PAPOLB, CREBRF, CCNI2, ARHGAP28, HERC1, TASOR, CELSR3, SCARF2, AP4E1, MAML2, BAHCC1, RIF1, CCDC22, LLGL1, GATB, GRK1, PTCHD1, TRIP12, SRRM2, MAST4, RDX, IRX4, WFIKKN1, RTN3, PPP1R13B, DOP1B, MYO18B, FOXC1, ZNF638, MYO10, DYNC1H1, APOBR, CDA, CCDC166, PATJ, SETDB1, EZR, LONP1, ADARB2, GRIA3, CWC22, HEATR1, MAPT, CIMAP3, TGM5, DNAH7, MKI67, LAMC2, RSRC2, ANKRD61, SNRPD2, JCAD, DNAJC2, FNDC1, SNRNP27, KIAA1217, CCR6, SRSF2, CYP4Z1, TNS4, ABL2, HYCC2, ADGRB1, HIVEP1, GPA33, ZFP36L2, MAMLD1, LTV1, CABP1, ABCD2, RSL1D1, MAST3, MUC16, FLT4, ZNF879, POLR1G, CITED1, TMEM35B, ARHGAP42, CFAP74, SPAG17, HRNR, DDN, NIPBL, DICER1, TNFRSF10D, KDR, OMP, HCFC1, CELF4, MLLT10, GLYAT, DST, FBXW7, ANKS1A, RABEP2, SMLR1, FMNL2, STARD9, PRRC2C, FOXK2, RBMX2, MARK2, NUTM1, KIF24, FILIP1L, PRKRIP1, CLK4, COL6A6, IWS1, TJP2

Column: 41598_2017_5960_MOESM3_ESM.xlsx-Supplementary_Table_3-Unnamed_266
Caption: kinase substrates from PhosphoSitePlus6, we generated high, medium and low stringency consensus motifs for **3**  Supplementary Table 3
Genes (60): NXF1, ASXL2, XIRP1, TCEAL1, ANKRD34A, EZR, RDX, TRNT1, DZANK1, ZMAT1, TOX3, PGAP2, NIFK, NT5C1B, CCSER1, CLMN, NF1, ARL4C, C18orf63, KIFC3, CTSE, CLK4, DNAH5, QRICH2, NECTIN4, SEMA3C, CCDC88C, SGSM3, MSN, ZMYND15, AKIRIN1, FBXL19, INF2, EPB41, PLPPR2, NT5C1B-RDH14, ATXN1, MPHOSPH8, PHACTR3, PRDM2, RSF1, CXorf49, TOX, ANKRD34C, SON, PA2G4, ASXL1, GPC1, HPS4, TERF2, CALCOCO1, MYNN, ARHGAP6, SIPA1L1, GPR68, PDLIM2, LYL1, TMEM201, DNAAF9, KIF3A

Column: 41598_2017_5960_MOESM3_ESM.xlsx-Supplementary_Table_3-Unnamed_267
Caption: kinase substrates from PhosphoSitePlus6, we generated high, medium and low stringency consensus motifs for **3**  Supplementary Table 3
Genes (714): HOXD9, BSN, SRSF2, RNF220, RNPS1, GLI2, WNK3, CCM2, BRD2, CTCF, SHANK2, MYO18B, FAM227A, TBC1D17, NKAP, A2ML1, VWA5B1, SCAF4, GOLGA6D, ERAP2, PLCB2, SEMA4B, GLI3, RTKN, CTCFL, LEPR, NR4A3, PCDH12, MXRA5, USH2A, SRSF5, PPFIA3, MPL, PFKFB2, CIBAR2, SET, PKN3, DLAT, USP17L17, BCL2L14, LBR, ZNF800, STMND1, GAPVD1, INTS1, TOP6BL, UBR5, ELK1, NCAPH, CTDP1, SOCS6, TONSL, MORC2, FAM90A7, USP17L22, RHBDD3, CPA6, CNPY3, KMT2C, TRIP12, SRCAP, NEIL2, EPPK1, CALN1, RPF1, SNIP1, CACNA1H, CHD1, UBE2J1, CEP112, USP43, RP1L1, SRRM3, RFPL1, TP53I13, CRYBB2, FBXO15, E2F3, BCORL1, NEK10, UBE4B, FAM90A26, SPEN, CLASP1, AHNAK, ADAM10, TNFSF13B, NACA, GARNL3, RIMS1, ORAI1, BRSK1, RFC1, FAM204A, SCRIB, ARL6IP4, PPP1R12A, GABRB2, SLC2A7, SMPD3, SPHKAP, GPALPP1, MTCL2, TENM2, NRCAM, INPP4B, PRSS50, PRPF38A, ZRSR2, SP8, FSAF1, TTF1, BRSK2, DDX46, BICD1, POM121C, CEP57, FN3K, OPA1, LRIG1, NCKIPSD, SOCS3, KRT80, U2SURP, MAP1B, USP17L20, HTT, TRA2B, ARHGEF38, EPO, NYAP2, SLC13A4, TMTC1, ZNF106, KLF11, EFNB2, LMNB1, EZHIP, USP36, NYX, ZNF653, FCRL2, OPN5, ZBED4, GPR25, AGBL3, DCBLD1, TRIM28, TMEM200C, ADRM1, CLDN8, MED13, SLC25A19, ARHGEF37, MAP1A, PHLDB1, RSRP1, CCDC86, LAMA5, DAXX, FASTKD5, FAM90A14, SPHK2, LRRC32, KDM4B, USP17L10, ODAD1, MLLT3, NAP1L3, PRPF38B, ADGRG4, USP17L11, FAM90A23, THRAP3, RAI1, CLMP, NOL8, ANKS6, MMS19, CSE1L, IARS2, SIPA1L3, PPARD, C6orf132, ZNF541, NEIL1, CENPB, SACK1H, GID4, SHANK1, WSB2, MAGEB6B, ZFHX3, MAGEB17, PROSER3, SRSF7, HSD17B6, SRSF3, NUSAP1, NSD2, SRSF11, PRSS35, SLCO4A1, TFE3, PDZD2, PXK, ENDOV, EIF4ENIF1, ZNF280A, TRIO, MEGF8, MAGEB10, CARD19, CHERP, PYCR2, RAP1GAP, PCDH7, NHSL1, SCAF1, HAGHL, SYT10, MSH4, DTNBP1, GOLGA6B, USP8, TLR9, MSH6, SCARF2, CDH16, ZNF341, USP17L5, DCLK1, RDH16, C8G, CFAP251, SCAF8, AHNAK2, STXBP5, NAB1, FBF1, NFAM1, GARIN5B, ZNF536, PCLO, FSIP2, EPB41L4B, DYNC1H1, TTN, RGS12, HOOK2, NKAPD1, LCT, PPP1R26, USP17L15, ADAMTS17, NPRL3, GABRB3, ARHGEF17, SPRED3, EID1, XIRP2, SRRM5, SPO11, MYO18A, MYH4, TRIB3, COX10, GABRR1, RPS6KB2, GABRB1, GRM5, NELFA, TMCC2, TICRR, ANKS4B, TAS2R42, NF1, SPINT2, CYFIP2, WDR70, CCDC85A, FAM53A, WNK1, GIPR, CACNA1A, GDPGP1, SNAP91, CNKSR1, SUPT6H, RFTN2, NOBOX, TMC2, CEP170, COL20A1, EXTL1, REXO2, FAM90A1, KIF20A, SLC4A3, MEIOSIN, SYNE2, PRP4K, MED12L, FBXL13, TBX18, PHRF1, RPN1, UMODL1, ADAMTS4, CDT1, INPP5K, PLEKHG6, OTUD6A, TRIML1, VPS54, WASHC2C, KCNV2, PCDHGC3, TSPYL5, C15orf62, ZFC3H1, TTLL5, EPG5, CRY2, GPATCH4, ERBB4, DCLRE1C, ARHGEF40, CACNA1G, PHF6, FRYL, BOD1L1, CACNA1I, USP31, WIPF1, HSP90AA1, FAM91A1, LZTS2, FPGT-TNNI3K, AR, MTCL1, KCNH2, PGA5, NYNRIN, AKIRIN2, DIPK2A, TBX2, SKOR1, MYO1H, C1orf198, KANSL1L, PLEKHG5, BRWD3, GAK, RASA1, ATP11C, OR3A1, SIPA1, RALGPS1, TNN, KCNH6, PHACTR2, BLM, CCNL2, MARF1, DGKZ, RIT2, PLPPR3, TACC2, DBNDD2, CDC6, CNKSR3, COL5A3, MAF1, NOP2, NHS, KIFC1, CDC20B, FAT2, FAM90A22, ACAT1, TBC1D9B, PRRT4, KLHL7, FAM90A10, SYT12, VCL, MAGEB18, FRG1, ATP8B4, SRSF6, STAR, IPO11, TBATA, S1PR3, CABIN1, PSAPL1, TMEM179, JAG1, ERICH3, LMNB2, ARID4A, DOCK11, DEAF1, NBPF8, PDS5B, GOLGA6A, RNF225, CDH4, ALDH16A1, EGFR, PODN, DDR2, ZNF592, NPPA, PNMA8A, LCOR, RNF19A, GJA10, PARP15, USP17L19, EN2, MCMBP, DPEP3, MDFI, SLC12A6, SRSF4, ZDHHC5, HERC1, NKTR, RASGRF1, RUNX1, FAM20C, FCRL5, LRRC36, AARS2, IPO4, ATXN7L2, CCDC74A, OSBPL11, ZNF469, ZNF236, LRTM3, PGA3, FMN2, KDM5D, HOXB3, GIPC1, USP24, ZC2HC1A, MAGEB1, SHOC1, CHD7, IL16, GLI1, ZFTA, PPFIA4, OTOP1, GAS2L2, BRD1, STT3B, CYS1, MACROH2A1, SRRM1, LYAR, LPIN3, ZHX2, CABP1, RUFY2, FKBP9, L3MBTL2, ZIC1, GIT2, HMBOX1, CEP72, SOX30, SYCP2, STX7, USP17L13, BIRC6, CLASRP, SHPRH, SLITRK2, PIP5K1C, MRPS5, ROR1, TMEM74, ARFGEF2, NSMCE4A, SOWAHB, DISP3, BAHD1, ITGA6, PPIG, IQCJ-SCHIP1, C2CD2, RBBP8, CCDC138, PERM1, RNF157, PPP1R13L, ADGRA1, STXBP5L, TTC28, OBSCN, LRRC7, CHD2, H2AC1, NCOR2, MAGED2, RPL27A, RIMS3, FAM90A9, DNASE1L3, PER1, APOA5, RUSC2, KDM6B, GTPBP1, MIGA1, ROS1, BICDL2, PKN2, ARHGAP21, SNRPA1, OR7C1, P2RY8, HELZ, AKAP6, TMEM270, EDRF1, TSHZ1, STOML2, SHISA8, PSRC1, CCDC74B, MYH7B, DOT1L, BAHCC1, GRAMD1A, GOLGA6C, TNS1, CDKN2AIP, PRR14, AHCTF1, MAGEB4, GPATCH8, TNRC18, ZSWIM8, APC, OR6P1, NAV3, HECTD1, DGKI, ATXN7L3, FEM1C, ATXN7, ARGLU1, EFCAB13, RBM39, KLF16, TRAM2, ANGEL1, YME1L1, PPP1R36, MYH8, FNDC1, RSRC1, ARG2, CLK2, ZC3H18, DNAAF5, USP17L12, FRY, HSP90AB1, TPPP, USP17L18, SON, EIF4E1B, SFI1, FAM90A8, BLTP1, LGI3, TULP1, NUP153, TNNI3K, CYFIP1, HHIPL2, SLC45A4, CNTN5, RASA3, PARP14, GGA2, PLEKHG7, ZRANB2, PKN1, ANKRD30A, GTSE1, CBX6, CDKL1, SCHIP1, CTNNB1, RFWD3, RASAL3, NLRP5, BIN2, TMEM259, PPFIBP2, ROM1, TACC3, ARHGEF15, BRD10, SRRM2, PGA4, SRRM4, KHDRBS3, KANK2, OR10T2, ANO2, MPZ, WDR81, UVSSA, SH3PXD2A, OSBPL8, NPIPA5, SH3RF1, ZFHX2, CROCC2, MCM4, FGF14, IL33R, MAP4, CBX8, POU2F1, ANK1, INCENP, SPEF2, AIRE, FREM1, MRPL34, PAK6, CABP4, XPO4, TPGS2, GSDMA, FRMD4A, FOXC2, RFPL3, PGBDF, PRPF3, CCDC187, CBL, HTATIP2, BRAP, FAM186A, PPARGC1A, KIF26A, RIN3, HIVEP1, NUP214, USP17L24, SLC66A3, DLGAP3, GAN, SERINC3, OBI1, POU3F4, MBOAT7, ALKBH1, FAM149A, NUTM2G, SMG1, IGSF9B, SLC22A12, AKIRIN1, SLC22A11, USP17L21, ATP8B2, NOX5, CACNB4, NUTM2F, MAGEB2, GPR17, ELMOD3, SUPV3L1, MLLT6, HRH4, HCRTR1, SHANK3, TENM3, VWA1, PNN, FAT1, PRDM2, SMAP1, ARL15, COMMD3, VAT1, ARID1B, BRCA2, HYAL1, LIN52, FAM161B, DISP1, PPRC1, PLAG1, KIDINS220, TSHZ2, FRMPD1, ZNF169, PHF14, DSP, DOCK3, KATNIP

Column: 41598_2017_5960_MOESM3_ESM.xlsx-Supplementary_Table_3-Unnamed_269
Caption: kinase substrates from PhosphoSitePlus6, we generated high, medium and low stringency consensus motifs for **3**  Supplementary Table 3
Genes (57): THRAP3, SRRM1, CCAR1, RASAL1, PDE5A, ZFAT, ABHD15, CASR, ASH1L, RPS6, RIN3, PHRF1, MYL11, SETD2, PCF11, SMARCC2, POM121C, ZRANB2, SYCP3, EOMES, IER2, CAMK2A, TCAF2, EIF2S1, FHDC1, TRIP4, CAMK2D, SON, CTNNA3, ABCA13, FGD5, TSPYL2, RBBP6, RAB11FIP1, NKAPL, WASHC2C, USP21, PPP1R15B, ABCA12, FOXO4, SRSF11, AHDC1, TCEAL1, KIF18B, FAM13A, NOP56, ZMAT5, RABGAP1L, POM121, BAG1, SPEG, POMZP3, RND3, TRIO, ATRX, FHIP1B, KDM4A

Column: 41598_2017_5960_MOESM3_ESM.xlsx-Supplementary_Table_3-Unnamed_270
Caption: kinase substrates from PhosphoSitePlus6, we generated high, medium and low stringency consensus motifs for **3**  Supplementary Table 3
Genes (179): SP1, PTPRN2, ARHGEF10L, GAREM1, AR, KMT2D, CFTR, EPHB6, AKAP13, CROCC, MAD1L1, HS6ST2, PLB1, ATAT1, SCN5A, IL2RA, TTBK2, FAM193A, KIFC1, ARMH1, SOWAHD, OBSCN, EDC4, SDHAF4, FAM117B, RELT, RP1L1, KRTAP23-1, SLC19A3, ATG2B, TAB3, AHSP, DDX28, HERC2, PARP10, WASHC1, LTBP2, KLHL42, SPATA31F1, CACNA1E, SASH1, TMC8, SSH1, ZC3H18, SLC6A7, SKP2, GIMAP6, POLRMT, MYRIP, TANC2, TMEM209, NFATC3, TEX13D, RAD51AP2, FREM1, UTP3, PZP, PYGB, THUMPD1, ALG11, HEATR5B, MTF2, PIK3CG, EIF2AK4, NBN, FZD3, MEP1A, C1orf167, CRACD, TEPSIN, ABCA13, CUL7, GPRIN1, FRMD8, PLEKHA7, FBXO9, ADGRG4, SOX6, DNHD1, MICU3, TTC3, TRIM75, PPP1R3D, NR2C1, PRICKLE2, LASP1, POT1, CEP164, KIF26A, MTMR3, SRI, CLEC12A, SSTR5, TCIRG1, TROAP, MARVELD2, ERBB4, CXCL16, PPP1R16B, MIGA1, FHIP1B, TET1, RBL2, SMC2, RTN4, RANBP10, TRIM4, CAND2, TDRD10, SCAF8, GFI1B, C2CD4B, GOLGA3, LGMN, TIRAP, EGFR, PCLO, FOXP2, SNX13, SRMS, SMC3, SOWAHA, TRAF3IP3, RECQL, SLC40A1, CLIP2, TIPARP, HCRTR1, HSPB1, PIK3IP1, PAK1, CCAR1, SEL1L2, AKAP9, MAPK8IP1, FMNL1, CEACAM1, RABGAP1, KIF21B, SENP2, NWD2, GLS, ERBB2, MLXIPL, CREBBP, PPP1R16A, NKX2-1, RSBN1L, BRDT, LARGE1, DCANP1, POU2F2, ZP4, FOXS1, HNF4A, DNAAF10, DDB1, CEP350, SMURF2, MCHR1, SPTBN1, VSTM5, RNF40, MYO9B, OPRD1, TANGO6, PIANP, MICAL3, KAT7, WDR62, CELF2, FAM151A, TMEM131L, PRRC2B, TRPM4, SEPHS2, ATXN2L, TRIM66, KDM4E

Column: 41598_2017_5960_MOESM3_ESM.xlsx-Supplementary_Table_3-Unnamed_271
Caption: kinase substrates from PhosphoSitePlus6, we generated high, medium and low stringency consensus motifs for **3**  Supplementary Table 3
Genes (322): CFDP1, WWC3, GSR, PRPF31, CPT1C, MYO9A, SBF2, MUC6, RGL1, GPR61, TOPAZ1, A1BG, WWC1, KIF3B, SPEG, UHMK1, ATP8B3, TIAM2, BIN2, FBF1, MAGED2, UPK2, PCLO, TLCD2, ZC3H18, ANKRD31, MAST4, CEP350, ANGEL1, ROS1, FAM86B2, OXCT1, PLEKHH2, CLASP1, UBE4B, PTPRF, RNF180, LRRC57, UBQLN4, HSF2, GIGYF1, SNAP47, TANC1, KMT2A, DENND2A, PSMD5, ITGA6, GPBAR1, RAB44, TFF3, FCHO1, SLC9A5, DMAP1, CAMTA1, PTPN5, VWA1, ALMS1, B4GALT7, HRNR, DIP2C, PRMT3, MLLT3, VN1R2, TENM3, GON4L, PPIG, HEATR3, STK24, WDR18, PLCH1, WDR87, PRKG2, TMC2, PRR11, MYO10, ANK3, RAB11FIP5, SNX21, OR5H2, CKM, SPEN, COPS7B, CELSR1, TSPAN32, USP31, ZNF165, NCLN, KIFC1, SMG1, PRKCD, SYDE1, SH3TC2, FOXD2, PKHD1, ADCY4, CTTNBP2NL, NTHL1, UTP20, RERGL, DLG5, RPAP1, OBSCN, NKX2-8, LUZP1, ATXN7L1, CROCC, THRAP3, RIMS3, SOCS6, SPOCK1, NSMCE4A, CFAP52, BRD2, DYNC2H1, CCDC9B, PRICKLE1, AJUBA, TMEM232, SIGLEC11, GRM5, SEMA4D, RHOH, BLTP2, DENND2B, GIT2, ZNF469, GGNBP2, FURIN, OLIG2, PURB, RIMS2, CFAP95, CUL4B, ANKRD34C, FAM133B, GIPC2, ACAN, HECTD1, CPLANE1, PRKAG2, NUP62, CCDC27, LYPLA2, SIM1, ACAP1, EVX1, TRAF3, TTN, DBF4B, NLRC4, MAST2, SRF, TMEM176B, UBASH3A, APOB, SREK1, MAPK8IP3, GRIN1, SUN2, CCDC116, LRRIQ4, TUBGCP6, SLC25A21, DGKD, ALS2, CEPT1, OPTN, CSMD3, FRMD5, ATRX, AKAP13, PROM2, DKC1, PKD1, IQGAP3, XPC, ELL2, CFAP74, EIF3A, BMX, UBN1, NYX, ESPNL, MKI67, LAMA3, FRMPD4, NDUFA5, FGF3, ANKRD13A, EEIG1, LSM14A, RNF20, ABCC1, TCEAL9, OR8I2, ASPHD1, KIF17, HERC1, DMWD, COX15, KIAA1549L, SLC25A53, SSH1, ASPH, MGA, CHD8, SHKBP1, BTBD18, TMEM44, DIAPH3, SYTL4, RSRP1, ZNF655, TIPARP, GIPC3, ZNF853, RNF19B, DRC7, KIRREL2, STK26, NBEA, OR6B3, CALML4, DDRGK1, MAML2, TASL, NOSTRIN, SNX19, RELL1, INSYN2B, ZC3H12C, SGK1, NACA, SLC9C2, NRIP1, GP5, FANCA, APBB1IP, MST1R, MDN1, ABCC3, EXOC3L4, INTS2, OR5M10, SIGLEC10, SBF1, DNTTIP2, TIMM23B, ABCC6, INF2, HIVEP3, ACACA, NEDD9, ATP6AP1, EXPH5, DOCK3, INVS, ZFYVE28, WEE2, AFF4, HIRIP3, CCN1, PRMT6, RNF182, ADGRD1, OR4K3, QTRT1, MICAL3, DGCR8, NCK1, SGPP1, MED1, SLC35A1, MUC19, SCAF11, SLC22A15, BTN1A1, CEP131, OXR1, SGK3, RAPGEF2, MYOC, SCFD2, AKAP17A, NYNRIN, FANCG, ARHGEF17, KRT222, PI4KA, ALKBH7, SHOC2, KCNH1, ST20-MTHFS, EMC7, NGDN, RPUSD3, RBBP6, CXorf66, TRIP11, TJP1, TNRC6C, SLC4A4, CEP192, LYPLA1, RHBDF2, LRRTM3, GPD2, KIF16B, UTRN, PSD, CIMAP2, NPAS2, PKD1L3, FIRRM, GCN1, ENPP6, VCPIP1, GPRIN1, MGST2, CEP85, TBC1D2B, CASZ1

Column: 41598_2017_5960_MOESM3_ESM.xlsx-Supplementary_Table_3-Unnamed_273
Caption: kinase substrates from PhosphoSitePlus6, we generated high, medium and low stringency consensus motifs for **3**  Supplementary Table 3
Genes (299): GCN1, SPATA31A1, SPATA31A3, REXO1, PDS5B, PPP1R14A, ARL2BP, DYNC2I1, WWC2, GNB1, GHRHR, LMNA, GNB3, FHOD3, DLC1, PRP4K, MUTYH, NEBL, GRIN2D, SSH1, ORC1, MED12L, BCORL1, MYH7B, ARPP21, PLA2G3, EXOC8, H2AC1, RBM39, TMEM168, WNK1, HMGA2, TEDC2, MUC4, RGL3, NFATC2, FCHO1, RSBN1L, NAGPA, SPATA31A7, GYS1, HMGXB4, DBF4B, SACK1C, SPATA31A6, MIPOL1, SRSF7, C2CD2L, IMP3, ELK3, TRAPPC14, SLC8A2, PLPP3, MUC19, ANLN, CNGA4, PKN2, SFPQ, PPP1R7, EPHA4, RIMBP2, MARF1, LRRK1, GNB4, PHF8, MCM3AP, CDON, ADGRA2, ADAM15, NUP93, TIMM29, ADAP2, CCDC27, CDHR1, ZC3H3, TMEM63A, RABGAP1, SPATA31A5, WNK2, F8, VLDLR, SPAG5, PARG, FEM1B, DNAAF9, CHD1L, RBM15, EGF, ABR, CACNA1H, LIMS2, COMMD4, RIMS1, LLGL2, IL17RC, ZNF185, ACIN1, MAP4K1, HSPA13, PCSK1, MYO9A, ACSBG2, LRG1, IDO1, ZNF212, VTI1B, NKRF, TMEM143, ZDHHC5, ZNF646, PKP4, SCAND3, CBX2, SKIC2, SPATS2, DENND5A, ANKRD17, DNAH6, LRRC36, DOCK11, TARS3, KATNBL1, TCAF1, ZNF608, LBR, PAK1, HTATSF1, TBC1D4, ADGRG3, ARHGAP39, CLUH, CTNNBL1, MAGEF1, PRKCI, CYP2F1, GPRIN3, AHCY, COP1, NACA, SH2D3C, PRX, PLEKHA4, SRCAP, OVOL2, RFX5, ZFP36, SLC35A2, PRKD2, EIF4G2, CMYA5, ZNF469, SNX9, EFCAB7, CDH20, CCDC177, CACNA1B, MAFB, DENND2A, SPEN, FOXD4, EBAG9, FAM135B, CDSN, PKN1, FAM149A, HSPG2, FEM1C, GMPS, SPAG9, INTS12, SLC22A31, PLPPR2, SEC31B, PPRC1, MEI1, OR51V1, ICAM4, THRAP3, GPR18, APOB, LURAP1L, TOX2, TAF4, AHCTF1, BLTP1, SRSF8, OR51F1, PRKCB, ASH1L, MAPT, COL20A1, LRRN4, RBBP8, CCDC182, NF2, TTK, PEX16, C2CD3, LLGL1, TRIM25, PRKCZ, TMEM245, SPATA31H1, INPP5E, PKHD1, AHCYL2, COX15, LAMA1, APC, INPP4B, ZNF213, NUMB, PTPRJ, MUC5AC, RAB11FIP3, GRIN3A, NCOA1, DMTN, RTL1, SCAPER, CEP131, EPHB4, MDFI, GCNA, FBRSL1, PPIG, SBNO1, MTRES1, PCDH9, SHCBP1L, SPINK5, FBXL5, STRC, MGAT4B, ABCB10, CFAP184, BSN, FOXD3, DNASE1L3, EFHB, TANGO6, MAML1, DHX38, NUP133, ADGRG4, PRRC2B, TDRD15, MYO6, F12, PPDPFL, ZHX1, DOT1L, PKN3, SRSF2, QSER1, PLPP2, TMUB1, MISP, RIPK4, LGALS3BP, CD72, PRKCE, SEC31A, LAMA4, HSPH1, DCLRE1C, FSIP2, GPR137C, KIAA0319, RNF157, AMER3, PSME4, LCORL, RHBDD2, TRO, STIM2, CD1A, UNC79, EFNB1, AAK1, IRS4, ABCC10, RPN1, PNMA5, YJU2, NKAPD1, GARNL3, BIRC6, SLC46A2, OR13J1, NHSL2, PLK1, SPEG, FDXACB1, SPATC1L, DLG5, SIPA1L2, BIN2, TULP1

Column: 41598_2017_5960_MOESM3_ESM.xlsx-Supplementary_Table_3-Unnamed_275
Caption: kinase substrates from PhosphoSitePlus6, we generated high, medium and low stringency consensus motifs for **3**  Supplementary Table 3
Genes (269): NCOR1, PRRC2C, ZFHX3, BAZ2B, CARD6, DLGAP1, AQR, APPL1, FANCM, OR51F1, CIMAP2, ECT2L, UNC93B1, TNS4, OTOA, FHAD1, MYH15, NCAPH, CYP7A1, TANC1, GAS2L1, RHBDD3, ROBO1, STX3, ATP9A, SULF2, KRT12, KANK2, INTS3, SCARF1, SPTBN4, NR0B1, AGBL4, PKHD1L1, ATP8B2, FZD6, TDRD7, PPFIA2, TPST1, SAMD11, KIF13B, TTF2, FCHO1, CCDC61, TINAG, WWC2, ASAP3, ADGRE3, CELSR1, RECQL4, CFAP92, DHRS9, ST7L, NCR3, FBH1, EIF2S1, HIVEP3, NETO1, ACACA, ASGR1, SBF2, MARF1, NHSL3, KDM5D, FRYL, MROH2B, HIRIP3, SAAL1, USP10, CGNL1, RASGRF2, MAPT, OGDH, NUP188, WDR6, LRRC15, PSME4, ZNF268, PACS1, PARD3, MALRD1, ANKFY1, DNAJC17, HSPA14, HOXA2, MYPOP, CCDC71, PODXL2, PKD1, STARD9, USH2A, DQX1, XK, LDHAL6B, LAMB4, MUC5B, POU2F1, ITPRID2, ANAPC4, AP5Z1, PGK2, ANKRD30A, GC, RASSF8, NYAP2, NRBF2, MACF1, IRS1, NAP1L2, ZDHHC8, EP300, ABL1, FHIP2B, KLK7, XIAP, PMFBP1, GUCY2C, DISP1, PARVA, KDM5C, OPN4, TFAM, ROBO4, PGAM5, RFX8, GARIN2, FLG, GPNMB, DIRAS1, LRIG1, TLN2, ZCCHC7, CDC42EP4, FRAS1, ARPP21, KIF21A, RAPGEF3, FBXO28, NRROS, KCNV2, INHBA, CEP162, SEMA6C, PDXDC1, FAM53A, STK3, CFAP221, GALNT14, GPATCH8, DCLK2, VPS13B, POLRMT, FSIP2, CD101, AAMP, MAP3K5, ITGB1BP2, CFAP54, IQCE, EMD, CIDEB, ZNF143, GALNS, SLC13A4, TDRKH, SACK1F, COMMD7, SNRPA1, PIDD1, SPG11, PDCD11, LUM, U2SURP, APAF1, BICDL1, AP5S1, KCNE3, KIF4A, LRRFIP1, MYCBPAP, DSN1, FRS2, MAP2, SWT1, SYNE1, GAL3ST2, LRTM2, NARS1, VPS13D, BPTF, SERPINH1, CHD2, CPAMD8, USP4, BLTP2, AHCTF1, MYO15A, SNAP47, CCDC39, FNBP4, RARS1, EPB41L4A, TAF2, PLEKHM3, SPACA6, SCARA3, PARP8, FTHL17, ADGB, TRPM4, UTP14C, ZNF541, CDK18, TRIM31, PI4KB, ARID4A, ITPR1, DSCAM, MAP1A, NLRP11, LRRCC1, PPP1R9A, WDFY3, TOP3A, UVRAG, MUC5AC, GRM5, MAP3K9, TRIM11, DST, GPRC6A, LRR1, IPO11, CDK5RAP2, TAS2R42, DYNC1H1, CELSR3, TTC21B, KIAA0408, SLC60A2, FIBIN, LIMK1, LSG1, IL9R, VCP, OR6K2, TUBGCP2, FBXL16, UTP14A, MEGF8, ANKRD40CL, SIL1, BCL11A, HAVCR2, CEACAM7, HUWE1, SETD1A, RNF212, VPS18, PODN, CCL21, SSH1, HTT, SAMD1, LRRC47, CAND1, ZNF827, CACNG5, TP53I3

Column: 41598_2017_5960_MOESM3_ESM.xlsx-Supplementary_Table_3-Unnamed_276
Caption: kinase substrates from PhosphoSitePlus6, we generated high, medium and low stringency consensus motifs for **3**  Supplementary Table 3
Genes (453): FPGT-TNNI3K, TNIK, DRC1, CACNB4, ANKIB1, PHF3, EAF1, DPPA5, NFE2L1, NUP188, EPB41L2, TPGS2, DOT1L, TBC1D1, ARHGAP31, DCAF5, PSME4, RUBCNL, KIAA1549, C22orf42, DNMT3L, SCN1A, MZT1, ZFYVE26, KBTBD6, NKX6-1, FERMT1, FAM90A22, AFF1, ZFP36L2, PCNX3, DVL2, BICRA, TOPBP1, COL28A1, KCNV1, FAM90A7, MMS19, RPGRIP1L, SHC1, RABGAP1L, TSHZ2, JHY, SRCAP, TCOF1, NCK1, BRD3, DMRTA1, PPP6R2, GATA3, DNTTIP1, SYT16, HDGFL2, AP3B1, TLR4, NHS, IBTK, WNK1, ZNRD2, CMTR1, BOD1L1, WIZ, USP21, LURAP1L, DSCAM, RNASE4, LRRC57, RALGPS2, OR10Q1, PLEKHG1, CDIN1, GTF2E1, NR4A1, CREB3L2, IFFO1, MAST4, RPTOR, RNF157, TRPS1, ZBED4, RANBP2, MAP1A, TTC14, C5, NUFIP2, SNAPC1, EML6, ANKRD62, RGPD8, RLIM, MIER3, KMT2C, NBPF4, AFF3, PKHD1, GNL2, FCHO2, FAM90A1, SIGLEC10, CASKIN2, BDP1, TNKS, SYTL4, C17orf75, NBEA, ATXN7, C3orf38, PML, CMYA5, FANCM, MARF1, LMTK3, SACS, AEBP2, SNX19, DDR1, CALCOCO1, AKAP1, RESF1, AKAP6, DISC1, CARMIL3, PNPLA1, MAP3K7, SH2D7, WDR24, BTK, PLCH2, CCL27, CNTLN, ERN1, NVL, CAAP1, STAT2, NAP1L3, PPP1R26, HJURP, ANK3, EIF3C, TASOR2, EAF2, SLC39A5, FAM90A9, BSN, OR4F5, SH3KBP1, DNHD1, MAGEC1, TBC1D9, NLRP13, NUAK1, TXNDC16, PEX11A, PPFIBP1, SOBP, GSTCD, MLLT6, OR4F21, FAM90A8, EIF1AD, EZH2, PTPRD, CSRNP2, POM121L2, ARID4B, RNF111, BOP1, GPR25, TDRD6, PPRC1, TET1, BRD2, ROBO4, KMT2A, JCAD, ARHGEF38, BRPF1, INTS13, NRG3, NOLC1, SHISA6, CENPP, ITGA5, LPO, FAM221B, GLIS3, GCC2, ZNF536, SMG7, KIF17, RGPD3, CFAP20DC, LRP1B, CHD9, BLTP3B, NKTR, HIVEP1, DDIAS, PSME3, EPHX1, C1orf52, ARMC2, BLTP1, HEATR6, PIEZO2, FOXO1, TMC1, LPIN2, IDO1, SRRM2, AP1M2, TPP2, STAG2, SERTAD4, E2F4, BAHCC1, LYST, KTN1, HEG1, RAI1, ASPH, CUL3, SETD1A, DGKD, HIRA, MEX3A, BBIP1, DCST2, C10orf67, KRTCAP2, PLEKHA2, KIAA0232, AUTS2, VPS13C, SHE, URB1, GSDMA, BMPR2, ARHGAP33, MSTO1, EIF3CL, DCLRE1A, BCL6B, NCKAP5L, UBTF, SH3TC2, DCAF8L1, DCTN1, CELSR3, SPTA1, CGN, NRG2, VCAN, C2orf68, PLCB1, TTN, CLSTN1, SERINC3, CA5B, CBX2, PRDM2, HERC2, PNN, PCIF1, PCDH15, S1PR5, SLAIN1, RYR2, LOXHD1, WDR81, STK3, FRY, EVI5L, ZCCHC10, BEND6, STXBP5, CACNA1I, GPATCH2, BAG1, SPECC1, TNRC18, AJAP1, KMT5B, COMMD10, BRWD3, ZNF827, MRPL23, ATXN7L1, MAP3K8, DVL1, CUL4B, MCTP1, ATG9B, USP24, AP3B2, SPEF2, CHD1, KASH5, OR4F17, HIVEP2, CDH2, DENND1C, ATP6V0A1, OR4F3, CCDC93, ACIN1, AFF2, SLITRK5, TICRR, ELF3, CCNT2, PDE4A, SYNJ1, CFAP97, BRDT, MICAL2, SERPING1, BRD4, GPAT2, FAM90A10, NFKBIE, FXN, ZFC3H1, PCDH12, FKBP15, SCYL1, HMGXB4, MPDZ, NPHS1, MLLT3, KANSL1L, MAP3K21, NBPF6, SARM1, GPATCH2L, FAM90A23, GTF3C1, C19orf44, TSC1, ZNF703, ASXL2, ATAD2, PODXL2, CXorf49, SETD1B, ABCA2, ZNF687, SCN8A, MIIP, POU2F1, SPIRE1, PIAS4, NIPBL, PDGFRB, PELP1, ODF4, NFATC2, ZC3H3, STON1, FGFBP1, AK9, MYOC, DLC1, AMBRA1, RGPD5, LARS1, CDH19, TM9SF2, INPP1, CABIN1, ZBTB4, HOXA1, HSF2, TBC1D9B, MUC16, ISLR2, RIPOR2, TNNI3K, MLLT1, DRICH1, PCARE, KCMF1, PNISR, PGBD4, GPATCH1, GTF2F1, LRRC8A, KATNIP, DCAF12L1, RGPD4, DDIT4, TTC28, PSD2, SPDYA, ERF, ESPL1, FAM90A14, AGGF1, WDR87, GOLGA4, ARID4A, CRTC2, EDC4, PNMA8B, POLQ, CWC22, MAPK8IP1, HOXC12, MRGPRD, ZNF592, HMX2, SHROOM1, PIGZ, FAM90A26, RGL3, STRC, SRRM1, HLX, SYNE1, SRRT, CARD10, IRS2, DOCK2, BRCA1, TENT4A, BRD8, NKAPD1, CPEB1, GRK3, FGD6, NCOA7, BAZ2A, NEK10, SYTL2, CEP350, BLTP3A, N4BP3, SCD5, MAP3K9, BMS1, KMT2D, FSCB, AGBL3, NRK, ZZZ3, FOSL2, PLCH1, SLC29A3, PLEKHG3, ANKRD11, AFF4, GMNN, HDGFL3

Column: 41598_2017_5960_MOESM3_ESM.xlsx-Supplementary_Table_3-Unnamed_279
Caption: kinase substrates from PhosphoSitePlus6, we generated high, medium and low stringency consensus motifs for **3**  Supplementary Table 3
Genes (359): SLC67A1, SH3PXD2A, NR4A1, TMEM179B, PACS1, XPC, NUP153, CFAP97, SNAPC4, SRRM5, ARL6IP4, ULK1, RPRD2, HASPIN, ZNF865, E2F4, KCNA6, TSC1, EPHB3, ZDHHC18, PNN, SETD1A, DMKN, PHKA1, COL23A1, MCTP1, CDH13, BCL11A, CACNA1I, KIF3C, NBEA, BRD3, ANAPC1, ENDOD1, CD34, NHS, DMBT1, RNF135, CYP4F2, SHISA3, MAP3K1, TACC2, MRC1, ZFYVE28, PLEKHG4B, KIF1B, SNED1, RCCD1, CRTC2, SERTAD4, TMEM132A, EIF4A1, NISCH, SALL1, ABCA7, GRM1, HSPB7, MUC21, RUBCNL, CCNT2, ADAM22, PRKAA2, OR52N5, FOXA3, ESYT2, LZTS2, OBSCN, CYP4F22, KCNMA1, NEK10, MUC22, CYP4A22, PLEKHG3, NLRP2, CHD8, CHN2, KIF26B, NRG1, HRNR, ATXN7L1, TNKS2, CCDC60, ERBIN, BAZ2B, RMI1, SYN2, ADAMTS12, CNTFR, PLEKHG1, LINGO2, KMT2A, ZFC3H1, SECISBP2L, BLTP1, ZC3H18, HUWE1, ZNF106, CHD9, GTF2IRD1, RANBP10, SOX11, NRG2, TMEM40, ITSN2, UBE2E1, MUC5AC, SRRM1, OLIG1, TNFRSF21, MBTPS2, DPAGT1, SIMC1, MBOAT2, ADAMTS9, SRSF8, DIP2B, PRR13, UTY, DACH1, ATXN7, SPDYA, FLG, BCL6B, SREBF2, HOXD13, PLK4, TMEM125, KIAA0319, FCHO2, TANC1, MEIOSIN, PILRA, ARHGAP6, CADM1, CCNL1, UBAP2L, AFF3, NAF1, C19orf33, POU6F2, JCAD, RNPS1, EDC4, ABHD8, PHLPP2, DEPTOR, MUC3A, KMT2C, PRDM2, KLF12, CDH3, RLIM, BCL2L1, MUC19, TTC12, ZBTB4, SOS2, GRAMD1A, MEX3B, NUP42, CBX2, DMXL1, ATN1, MAP3K10, SETD1B, SHE, HDGFL2, VCF1, SCAF1, DVL3, PHF3, PLPPR4, FRYL, CSF1R, SRGAP2, DOCK3, CDSN, PPRC1, TSHZ1, AFF2, ABCA13, DDX3X, DYRK1A, SACK1H, KDM5C, SYMPK, SYTL1, SLCO4C1, MYADM, CYP4Z1, GPR161, UBTF, GFM2, ACIN1, MCC, BRPF1, RFX1, UBQLN2, SOX4, MAGEC1, PDZD7, KDM6B, EPHB6, CYP4B1, CYP4F11, TSHZ3, RNF126, PHC3, CENPN, KIAA0825, NUP58, IFFO1, CEBPB, COIL, EMCN, SALL2, LCA5, IRF2BPL, CYP4F3, FRY, ZCCHC10, MINK1, CAMTA1, SMG1, NUP62CL, ARID3B, NKX6-1, MUC16, SPRY2, FAM193B, SLTM, ARFGEF3, EIF4A2, MSL2, KIAA0232, BHLHE22, BRDT, UBR4, GOLGA7B, ING3, SHOX2, OLIG2, HYAL2, PHLPP1, CWC22, NAV3, CKAP4, NAV2, DIP2C, TEX2, PHC2, TRIM37, CPLANE1, RAD23B, EZHIP, CEACAM20, BRWD1, SRRM2, ASXL3, NEK4, UNK, TMEM121B, SMG5, SLC44A5, RALGDS, MLH1, TNRC18, CYP4F12, KIF1A, H1-10, NR1D1, NFAT5, NRG3, RIN1, PNISR, NKTR, CYP4F8, CDK5RAP2, LRRC41, ANK3, ITPKB, HIVEP3, PRAG1, CYP4X1, TOX3, FOXF2, RPTOR, MICAL2, USHBP1, DNAH1, PRRC2A, SLCO2A1, DNAJB8, TTN, PBRM1, MED1, MAP3K21, APC, IL9R, PUM2, PLAG1, VPS35L, FAM133B, SPEN, PRG4, ASPH, NOLC1, BRD2, TRIP12, SP4, EVX2, FLT4, CLN3, CHD1, BICRA, GRIP2, RING1, ZMYM1, MLLT6, AAK1, AVPR1B, BAHCC1, PAPOLA, HLX, IRS2, NAP1L3, MPRIP, FAM133A, ZNF653, GPR88, GLCCI1, SFSWAP, DCAF6, CHIA, ASXL1, OTX1, PRR16, INPP5J, CDH19, DAB2IP, IQSEC2, HEG1, MLLT3, CIRSR, REXO1, HOXD9, CLASRP, BICDL1, NKPD1, NFE2L1, ARHGEF11, ERF, TCERG1, CYP4A11, EDA, DSG3, CNTNAP5, CYP4V2, SZT2
